Paper: PMC10724679
Source: Rummagene, which extracts columns of genes from supplementary tables. Genes are given as human symbols even where the study used another organism, and not in the table's order.

Column: mmc2.xlsx-Sheet1-ligand
Caption: Multimedia component 2
Genes (28): PDGFB, VEGFA, SPP1, CCL5, ANGPTL4, CTSG, VEGFC, ADM, KLK3, GDF15, RETN, FGF7, GAS6, CCL14, NAMPT, ANGPTL2, MDK, C5, GZMA, LGALS9, ANXA1, ANGPT2, PGF, PDGFA, IGF2, MIF, IGF1, CCL3

Column: mmc2.xlsx-Sheet1-receptor
Caption: Multimedia component 2
Genes (31): F2RL1, TGFBR2, INSR, CDH11, F2R, CAP1, FGFR1, ACKR3, CD44, C5AR1, LRP1, HAVCR2, NUCLEOLIN, CALCRL, F2RL3, CDH5, SDC2, SDC1, FLT1, IGF1R, PDGFRA, FPR1, FLT4, PTPRC, CCR1, NGFR, SDC4, KDR, PDGFRB, AXL, TEK

Column: mmc1.xlsx-Sheet1-id
Caption: Multimedia component 1
Genes (13): EMID1, HMMR, ARSL, PBK, FEV, UBE2C, PHLDA1, GARIN6, SPP1, C18orf54, PRF1, NCAPD3, CHRNA2
